Paper: PMC12779547
Source: Rummagene, which extracts columns of genes from supplementary tables. Genes are given as human symbols even where the study used another organism, and not in the table's order.

Column: 41586_2025_9713_MOESM3_ESM.xlsx-SI_Table_2_PB-TRM_Signature-SI_Table_2_Human_Normal_Parous_Breast_-TRM_signature_FDR_1_log_FC_1; 41586_2025_9713_MOESM4_ESM.xlsx-Fig_1e-Unnamed_6
Genes (324): SLC4A7, ARSD, KLF6, MAT2A, APOBEC3G, PFKFB3, PDCD1, EIF4A3, IQGAP1, SLFN11, SLAMF1, CD101, NIBAN1, DNAAF9, ZNF600, GRAMD4, RLF, ANKRD28, CD53, F2R, SRP54, NECTIN3, LANCL1, TC2N, GFI1, EPS15, GRAMD1B, ZFP36L1, SMURF2, CBLB, MCF2L2, AGO2, CD226, CXCR3, GALNT10, PTGER4, AKAP11, RASA2, ITGAE, STOM, ASXL2, SLC1A5, PLEKHF1, PLEKHG1, UBL3, GAB2, ATOSA, ZNF827, LPIN1, SOCS1, CWC22, ABR, CFLAR, FMNL3, AP1G1, CDC27, KIAA0513, MVB12B, LDLRAD4, BMAL1, CXCR4, CREB3L2, ID2, PTGDR, ODF2L, PHLDA1, MDFIC, S100PBP, RGS1, MED14, DOP1A, TTC13, ARL6IP5, UGP2, CLTC, ANTXR2, SFMBT2, RRAGA, CAPZA1, SETD7, TBCD, ABI3, IFI16, C21orf91, PAPOLG, DAPK2, TMEM165, ZDHHC14, KIF13B, COL5A1, SEC22C, SNTB2, IFNG, PARP8, SPAG1, NAV2, CRIM1, POLR1E, QTMAN, CD84, HOPX, SLC6A6, VPS26A, CCDC14, ADNP, GLUL, GPRIN3, IL2RA, ABCA5, ZSWIM5, KLRB1, ERN1, PCNX1, FAM13B, SAMD9, ZNF83, JAKMIP2, RGS2, NPC1, VAV3, RIMS3, CD69, RAP1GDS1, RPS6KA3, NR3C1, SLC7A5, NSMAF, WDR44, CTNNA1, TPRG1, GPR174, TP53INP1, BTG1, CD96, APOBEC3D, EVI2A, DENND1B, CPNE7, PLXND1, SEL1L, PLCB1, SLAMF7, NUGGC, NBN, MPZL3, IRF4, STT3A, C16orf54, MT-CO3, ITM2C, TMSB4X, GPD1L, FGFRL1, PDE4DIP, RUNX2, TAF7, SAMD9L, SCMH1, ALOX5AP, ZFYVE28, APBB1IP, FRMD4B, DAB2IP, AUTS2, CRTAM, IVNS1ABP, SMAD5, STIM2, HNRNPLL, DZIP3, GPR155, TSPAN5, ZFP90, IL18RAP, HIP1, GPR183, PLXDC1, GALNT2, SCML4, DNAAF4, CD2, KLRK1, DUSP6, PRDM1, DYNC2H1, RASGEF1B, PRNP, MT-CO1, XPO4, VMP1, ZNF107, MYO5A, SKIL, SRGN, CHD9, IKZF3, ANXA1, JAML, ANKRD36, AOAH, KRIT1, THEMIS, TMX4, CMTM3, ADAM19, NCOA2, GAB3, MCC, GCNT1, ENPP4, TMEM181, SLAMF6, OTOF, MAN1A1, KIF21A, PCID2, CALHM2, TP53I11, NABP1, TNFSF14, LAG3, PYHIN1, USP25, RBPJ, PELO, POC1B, TANC2, ITGA1, GLIPR1, IL2RB, CA5B, GLCCI1, ACTN4, SLA, SSH2, ITPRIPL2, GALNT6, CHN2, YPEL1, CPD, SPRY1, LAIR1, FHIP2A, SPOPL, CEP128, MGAT5, ABCB1, MAPK1, CXCR6, ZNF532, PLEKHO2, PLCH2, TMEM273, SYTL2, SENP6, SEPTIN8, STARD9, RBMS1, KLRD1, VWA7, CASK, CCR5, ABCA2, CSF1, SLC38A2, STAM2, ARHGEF12, FKBP5, MAP3K5, KAT6B, CTSA, ZBTB38, KIAA1671, CITED2, CHST11, DENND4C, SUPT20H, ARHGAP35, RAB27A, PICALM, SAMSN1, SEL1L3, FOSB, KATNAL1, NEU1, TPPP, STT3B, IL7R, CTSD, FGFR1OP2, SYTL3, ARAP2, NEDD9, EMB, STAT4, PCNX2, RESF1, SEMA7A, CCR2, ZMYM2, MAMLD1, CACNB1, PTPN22, PAM, VPS13A, FAM131B, CORO1C, GYG1, DTHD1, CAPRIN2, CELF2, CCDC50, CD8A, BAZ2B, TRAF5, RORC, MT-CYB, SLC30A9, LATS1, RASA1, IDS, CLEC2D, GABARAPL1, TBC1D2B
